Paper: PMC4424851
Gene lists read by software from the paper's tables and supplementary files (Rummagene). Names were converted to human gene symbols, whatever the organism studied; row order is not kept.

Column: fphar-06-00100.nxml--Receptor
Caption: Table **2**  Novel ligands predicted by virtual screening against GPCR homology modelsDRD3HH4RFFAR1MCHR1FPR1RTRHR
Genes (5): DRD3 FFAR1 HRH4 MCHR1 TRHR
